Paper: PMC6143899 (part 2 of 3)
Source: Rummagene, which extracts columns of genes from supplementary tables. Genes are given as human symbols even where the study used another organism, and not in the table's order.

Column: NIHMS967174-supplement-13.txt--gene; NIHMS967174-supplement-14.txt--gene
Caption: were weaker than the reciprocal MAGOH/B paralog dependencies driven by redundant essentiality (Supplementary Figure **11**)
Genes (1975): TPP2, FAM133B, FDPS, HNRNPM, ATP2B1, ANKHD1, RPF2, RALA, UBP1, SNAP23, GLUL, ITPR1, PRMT3, TAF15, FSCN1, ASCC3, A2M, HELZ2, CALR, TCERG1, PEBP1, LMNA, PMPCB, FUBP1, PCK2, SFSWAP, FEN1, ADD1, UBA5, ELAVL1, PSMD13, PUF60, ZC3HAV1, YBX1, CBR1, TKT, PRKACA, KNOP1, CHMP4B, EIF3K, CDSN, POLR1C, TPI1, UFL1, BUB3, CNOT2, ACTN4, SFXN1, NIT2, ACOT13, STXBP1, MYL12B, GOT2, HSPH1, LBR, NCBP2, TAF5L, TSFM, POLDIP3, RFC5, PSMA1, TMOD2, SUPT3H, LSM2, ACTC1, COXFA4, NEMF, IARS2, RPL15, PPAN, PGK1, RRP1, RPS15A, PKM, HSPA1L, ZCCHC3, PQBP1, ENO3, TARS2, CDC73, HSD17B12, EPB41, ZKSCAN8, MRPL16, VCPIP1, RAP2B, PAICS, ETF1, MT-CO2, SNU13, PUS7, CCDC59, KPRP, CACYBP, EXOSC10, GNAQ, CSRP1, DDX27, VARS1, FRG1, CIRBP, UTP11, SATB2, DPM1, SCP2, BUD31, C1QBP, FAM120A, SIPA1L2, RANGAP1, DLAT, NUP93, COL3A1, CCT6A, TNKS, ZIC1, CSTF2, PAK2, POLRMT, ALG13, IPO9, PTPN13, AHNAK, RPS27A, STRAP, RPL22, DCTN2, C19orf53, DNMT1, DNTTIP2, INA, ACLY, EIF2B1, SERPINB12, SEPTIN7, ATP1B1, NUP98, NDUFS3, PRPF31, RAB11B, HNRNPA3, RPL11, HPCA, USP22, PCBP1, CSNK1D, UTP23, SNRPG, MTHFD1, S100A7, AP2A1, LGALS7B, TUBB2A, STK3, DSG1, CHLSN, LDHB, HBA2, ITPR2, TOMM34, ELOC, PYM1, GTF3C1, ACTR3, DHX9, PKP2, RPL37A, FABP5, RPS8, DEK, GPC4, CTSD, YARS1, PDCD6IP, TALDO1, SNRNP40, PSMD10, CHCHD3, LMNB2, GRSF1, RPL36AL, EIF3F, DCAF7, VRK1, ZDHHC5, UBE2M, FBL, TPT1, ELP3, INPP5E, GNAI3, SNRPD2, NONO, KRT2, HNRNPC, TRIM71, LAMTOR1, AP2B1, PNP, DNAJB1, SSRP1, SRP14, PHGDH, TFB1M, LTV1, ELAVL2, AP1M1, MRTO4, CASK, ERP29, SRM, ACTR1A, ZC3H13, ETFB, GCC2, CNOT6, CSE1L, TRRAP, PRDX1, CEP85L, CSNK2A1, FLNC, COL1A2, VDAC2, ZRANB2, RPN2, RNH1, NUSAP1, ST13, LIN28B, ZC3H11A, EZR, PSMD2, KDM1A, TMED10, RPL27, EEF1A2, UPF2, CMAS, MID1, GLRX, TXN, DCAF13, PLCD3, GNAI1, CANX, CLIC1, RAD23B, DDX56, PPP2CA, EDF1, PRPF4, SLC25A24, MTA2, EIF4A1, MAP2K1, KRT5, ZBTB10, FLG2, AHCYL1, AFG3L2, GSTO1, ALDH18A1, LSM6, PRKAR2A, PHF6, TIAL1, PAN2, TUBB3, DPYSL2, SNW1, PCM1, NUCLEOLIN, SRSF11, PFKL, CAPRIN1, PKP1, USO1, LSM14A, PPP1R7, STT3A, SEC31A, H2AC12, RANBP1, HPX, H2AC14, RFC3, TAF9B, CPSF4, KRI1, ATAD3A, KIF14, PAIP1, EIF3D, ATP5F1C, IK, CCDC86, RPL18, PGRMC1, KTN1, RPL19, GART, DNM2, ETFA, FMR1, BANF1, DNAJC7, DYNC1H1, GPI, CAND1, NOL7, ZC2HC1A, PSMD7, HNRNPF, CTH, NAA50, RBM14, EEF1B2, TNRC6C, THRAP3, PRRC2A, AQR, BLM, SH3GLB1, CLIC4, ACAD11, EXOSC2, CALM3, PRPF6, PRDX2, PRKCB, GLG1, SPRR2G, MICOS13, TUBA1B, SF3B1, EIF3M, DDX50, TDRD3, DDX3X, DUT, TMSB4X, HNRNPH1, SPRR1A, RPL7, RBM17, RAVER1, TUT4, TSN, SCAPER, PCNT, MYO1A, GSPT1, ABCD3, EIF4H, RBM27, MLLT6, DDX21, PARN, SERPINH1, ATP5MF-PTCD1, KIF2C, HUWE1, CSTB, PPP2R5D, RPS3A, MIB1, HMGB2, LYPLA1, H2AC19, RAB5B, S100A7A, COPE, ZC3H7B, NANS, FIP1L1, SERPINB3, RRP12, RPS25, CBS, AZGP1, CPEB2, MRPL9, UBE2K, SBSN, SRRT, TIMM50, LARS1, DCTN1, DSC1, LARP4B, RAB7A, MRPL23, AGPS, LASP1, GLS, LMNB1, GNAZ, USP10, SCAF8, H1-3, PCBP2, SNRPA1, DLST, DSTN, LYN, DDOST, EXOSC8, CREB1, PLS3, CAD, SRRM1, RPL24, KRT1, ATP6V1B2, PITPNA, TMPO, RPL17, HNRNPL, UCHL1, FXR1, RPS29, SMC4, RPL13, KPNA2, SNX12, WDR33, MARK2, ARHGAP23, FLOT1, DNAJA1, PRDX3, RCN1, WDR36, U2AF1L4, TADA2B, ARGLU1, DDX19B, CPEB1, RAN, XAB2, HNRNPH3, NSUN5, COPZ1, CPEB3, TES, NOP58, GNB4, MYL6, PSMB1, KIFC1, IMPDH2, ENO2, ZNF277, APRT, CCT8, RPL7A, ATP2A2, NUTF2, EWSR1, YTHDC1, GNG10, PARP2, RPP30, FHL1, VTA1, CYCS, IGF2, LTA4H, AK2, PMPCA, PAG1, PPP1CB, SCFD1, BIRC6, CKAP2, NIPSNAP1, MYO1D, PPIH, PDCD4, GMPPB, PI4KA, CBX4, RAB1A, RPLP2, CEP250, SUB1, PARP1, LYAR, PROCR, GTPBP2, TADA3, GTPBP4, IMP4, UBQLN1, RHOA, AK4, IMP3, GNAO1, ALDOC, PSMA7, RFC1, SNRPA, RAB11A, GNB1, PRKDC, SNRPE, LENG8, ANP32B, SPRR2B, RPL26, TCP1, UBE2L3, RPS11, FASN, EMD, EIF4ENIF1, ACTG1, GLB1, ALDOA, MKRN1, H2BC18, AHSA1, NCAPD2, PHF5A, CBX5, SRBD1, RPL22L1, TARDBP, FARSB, ASCC2, RPS27L, MRPS14, HADHA, STAG2, SYNE2, NUP153, CHORDC1, MTREX, CSNK2B, UQCRB, DPYSL3, IDE, CDX2, BTG3, VCP, PAK3, CPNE9, SGF29, GNPDA1, IPO5, GSTP1, PRPF38B, SLX9, ILF3, MRPS34, DHX15, ADH5, TENT2, UBTF, SLU7, FUS, G3BP2, RPRD1A, ZNF281, RPL23, H4C16, SLC1A5, NDUFA13, PACSIN3, RBM26, XPNPEP1, ZIC4, SSR1, PIP, ACOT9, YWHAG, COIL, RBMXL1, UBA1, TUBA4A, COPS3, RPL35, RBM39, LARP4, PRPF19, SNX9, UNK, SON, NFX1, CHD1L, H2BC11, MRPL41, TBCB, ERP44, CPSF2, EIF4G1, KIF23, NUP133, CNOT10, RPL38, DTYMK, ZSCAN21, RPS26, RERE, MTHFSD, LDHA, MRPL47, MTHFD1L, SPATS2L, SLC25A6, ADAR, CPSF3, RAB2A, PPFIA1, PRDX4, CTBP1, SAFB, FLNA, THOP1, CLTA, MRPS7, USP39, PTBP1, MYO1C, PABPC1, RTRAF, TSLIG3A, KPNA6, NSUN2, PES1, PRPS2, RPS15, UBXN1, TUBB4A, RRP1B, OAT, RPF1, PIP5K1A, SEPTIN11, WBP11, FAM120C, HNRNPA2B1, DECR1, ECM1, EPB41L2, DROSHA, ANXA6, SNAP29, TMOD3, COX4I1, CPSF7, MPHOSPH10, SPRR2A, MBP, CPSF6, MYEF2, ARMCX3, RBM15B, PPM1G, NOP53, TIA1, SPTAN1, BCAP31, DNM1L, EIF2S2, RAI14, COL5A2, CNOT11, GLOD4, CMSS1, COL2A1, N4BP2, DHX8, RPS21, SCRIB, ANP32E, TRMT6, MCM7, FCRLB, CCDC47, UPF3B, RBM6, PPIA, WDR3, RTCB, SRPK1, WDR75, ATP5F1B, RPL35A, DBT, GFAP, PRPF3, ARG1, ENY2, CIAPIN1, PURA, MAZ, H2BC21, EIF2AK2, YWHAQ, GTPBP10, TXNDC17, ARF4, ANXA5, MRPL30, PDLIM1, PFDN2, MRPL2, PELP1, AKAP8L, LRRC59, PABPN1, RPS5, HNRNPUL2, MYO5B, SRP68, SNX2, RBM25, CLTC, CCT5, RACK1, PDHA1, DCD, CFL2, NOL10, NME1-NME2, DDX23, RDX, AARS1, RAP2A, ATP6V1E1, LRRC47, EIF3H, PFKP, IMPA1, RO60, ITPR3, PAFAH1B3, RRBP1, ATP5PO, PSPC1, DDX24, EIF1AX, COPG2, ACTA2, TMA16, ABCF1, ACTR2, H2BC3, KRT74, ANXA11, CHD1, RPS6, RPS7, CORO1C, DNAJC13, HBS1L, CCDC137, VAT1, NAMPT, RSL1D1, TGM3, PCBP3, KRT18, FAM50A, MACROH2A2, TCEA1, RPL36, TRA2A, DUSP11, PRRC2B, HSPA1A, MATR3, NAF1, NUDT21, LIN7B, YARS2, FTSJ1, PAN3, SPTBN1, TFAM, HPCAL1, MARF1, QKI, PSMB6, HNRNPLL, NDUFS4, PKP4, ECHS1, CALML5, EIF3G, KRT83, LUC7L, TSR1, LAP3, HNRNPU, CALM2, KEAP1, DFFA, PNO1, PDCD5, NCOA5, DKC1, HSP90AA1, TMX1, CTBP2, EIF2B3, TBL3, NXF1, APOBEC3C, RPL14, EXD2, DDX1, LSM12, PRKCSH, U2SURP, RBM5, DIMT1, ERH, NIPSNAP2, TJP2, TBPL2, GSN, HSPD1, UBA52, SURF6, MACROH2A1, RPL6, ATP5PD, SLIT2, HDAC2, ADD3, KRT23, SF1, ATAD3B, KRT6A, PSMC1, RRP7A, KIF4A, VDAC1, TPR, MSI1, VIM, H1-0, DCPH1, HOXA10, EIF3CL, AP2A2, CSNK2A3, ATXN2, RPS27, TMED9, SPRR2E, SAR1A, UNC45A, COX5A, RBBP7, EPRS1, TOP3B, SMC2, NPM3, MEX3C, HSD17B10, ADRM1, DHRS2, MRPL12, AFG2A, AKAP9, DDX18, EIF6, GRWD1, HYOU1, ARF3, DDX54, RBM28, ELOA, SRRM2, LAMTOR3, NPM1, CSNK1G2, ZFR, CAT, SEC24C, CAP1, SPRR1B, ALDH2, LSM4, PFAS, HNRNPK, TRMT10C, PRSS1, DDX6, UBE2N, MDH1, MAPT, AP2S1, KIF2A, NHP2, RPS19BP1, RAB6A, SLC25A12, MRPS16, MRPS25, DHX37, GNA11, NOC3L, POLR2H, KAT7, UTRN, PHAX, ACAT1, RPS13, AK1, FLNB, CRNKL1, TCOF1, LYZ, ATP5MG, RALY, EXOSC1, RBBP4, RPL32, ZC3H18, GTF2F1, RPL27A, IQGAP1, YES1, HSPB1, TTN, NUFIP2, FLOT2, HDLBP, CSTF3, RPL28, DDX5, RAB3GAP2, RPA2, PHB1, ANXA2, ARHGDIA, CBR3, KRT86, AKR7A2, H2BC17, DYNLL1, RPLP0, SLIRP, NEFM, WDR1, BRIX1, RBM8A, CACNA2D1, CAPZB, CPNE8, UQCRC2, PATL1, HARS1, KRT17, ARCN1, ARL3, USP9X, POLR2E, HEBP2, PARS2, CHTOP, ARF1, PHB2, AMOT, MRPS27, PSMD1, BCLAF1, ALB, PRPF40A, OLA1, PRPS1, NKRF, CFL1, RBMS2, DDX47, GRHPR, GNL2, UTP6, KRIT1, CKB, PYGL, COL1A1, HNRNPH2, YTHDF1, KAT2A, DIAPH3, SEC22B, RACGAP1, SLC3A2, SEC23IP, KRT13, BCAS2, EIF3L, PA2G4, UTP14A, TOP2B, TUBG1, EEF1G, RAE1, TIMM13, NIFK, SF3A3, H2AX, TRIM25, PHC2, CTTN, CCT3, SUPT6H, TAGLN2, TBL2, IRS4, ACTL6A, HNRNPDL, UBE2D3, MSI2, FUBP3, TIMM44, TRAP1, THOC1, EIF4E, DNM1, RNPS1, EIF3I, SUMO2, SRP72, MBNL3, HBB, GEMIN5, ACADM, AP1B1, EIF3A, MRPS12, YWHAE, CNOT1, CD59, ABCE1, KPLCE, PABPC4, SART3, RPL34, KRT6C, MYO1B, DARS1, DRG1, COX6C, CDH2, PRKAR2B, RPSA, SMG5, MRPL14, MCM6, MARCKS, EEF1D, DBN1, MRPL15, RPL7L1, CISD3, FKBP3, ATP5PB, GTF3C2, P4HB, TMPRSS13, DCP1A, ACAT2, NASP, WDR82, CLASP2, SLC25A13, DHX30, HNRNPD, XRCC6, KIF1C, SKP1, LUC7L3, CPNE7, YTHDF3, TRMT1L, IFFO1, RAB1B, ESYT1, ARHGAP21, XRCC5, GNAI2, TRIM27, KIF5B, R3HDM1, CKMT1B, PPP2R1A, ACTB, GANAB, CARS1, PPID, GCN1, XPO1, RPS14, SUCLG1, LARP1, HDGF, EXOSC4, SRSF7, TBCA, WDR11, SECISBP2, PRC1, ZBTB2, PITPNB, SSB, CCT4, MPRIP, COMT, CKAP4, RFC2, UTP4, C11orf98, RCC1, MDK, AHCY, TOP1, CUX1, RAC1, NEXN, SNRPB2, PPIB, OGDH, SAMM50, ATP5ME, PAM16, MRPL34, SF3B2, MELK, KRT82, MTA3, ADAMTS1, NOP2, KRT6B, GCDH, KRT78, NMT1, MYDGF, YLPM1, SND1, SGTA, ZCCHC9, AGO2, EEF2, CNOT9, SRSF3, ATP5MF, H2BC5, RPL5, UBAP2, AASDHPPT, SF3B5, SRSF10, MAGED2, GALK1, IDH1, RPL10A, RPL29, SNRPN, GNG5, MGME1, CNOT7, H1-10, PFN2, PARK7, SF3B3, SF3A2, RHOC, VCL, RPS19, AP2M1, OSBPL8, MCRIP1, ADSL, CIT, RPS9, VPS35, KLHL12, SUPT7L, NCAPH, SVIL, ARPC1A, SAP18, CPSF1, SCCPDH, SNRNP70, PFN1, RAB5C, RPS4X, MSN, ARPC5, DNAJA3, WDR77, MCM2, PGM1, RPN1, HERC5, LIN7A, ATXN2L, KRT77, TRMT112, NUDT16L1, PLEC, BOP1, SACK1B, FYN, FUOM, ECT2, TRIM28, RAB14, SFXN4, HSD17B4, SLC16A1, RPL13A, UPF1, RPS24, MARCKSL1, SAFB2, TBCE, AGO1, CBX3, RBM10, DDX19A, SCAF4, TOE1, GNG12, KIF1B, PGAM5, KRT81, PDZD11, COX5B, HSP90AB1, NOB1, UBE2V2, CPEB4, BYSL, TMSB10, MOXD1, RUVBL2, ZNF598, SDAD1, ACIN1, ERLIN2, MRPL57, HDGFL2, BLVRA, EIF4B, LARP7, YWHAZ, COQ8A, AATF, MAP4, PSMC2, GTPBP1, PRMT1, SGPL1, DDX10, MCTS1, PWP1, SNRPB, RECQL, RPS2, ARPC4-TTLL3, PRRC2C, COPG1, MAT2A, IDH3A, TLN2, COPS8, MRPS23, UBA2, ACP1, POLD1, SAE1, NOP56, CSNK1G1, NOC4L, HOXB9, PSIP1, KIF18A, BZW1, H1-2, PSMD8, THOC6, COPS4, HEATR1, RPL30, HSPA5, CCAR2, CSDE1, SRSF4, AIFM1, S100A8, PDS5B, CISD2, NOL11, RC3H1, AHSG, CA2, HNRNPA1, RANBP2, DDT, TBP, AIMP1, MOV10, NARS1, YBX3, EFTUD2, WDR43, RAD21, CDC37, CNOT6L, CEP170, ARPC5L, PNKP, LIMA1, RPS17, EHD1, CKAP5, CDC42, BMS1, PCMT1, STAU1, RPL3, XRN1, PRDX5, H2BC12, SUPT16H, ALDH7A1, FBXO45, SMARCA5, RPLP1, SAMD4B, ZC3H7A, RFC4, RBM45, TAF10, PFDN6, RPS23, STOML2, LUM, NUP50, MPG, SEC13, CPNE2, LUC7L2, YWHAB, EIF5B, CTNNBL1, SNX3, MRPL33, UCHL5, THUMPD1, PRKCG, HPRT1, LETM1, METTL13, HSPA4L, MRPL1, EIF5, SVOP, RIOK1, BTF3, NOL6, HINT1, PSMC6, EIF3C, PSMB2, GTF2F2, KRT16, KRT8, BCKDK, LSM5, ATP1A3, HSPE1, MKI67, SMN2, KRT84, USP25, RPS3, SMC1A, TRIP4, EIF2S3, ARPC1B, ACO2, ZNF48, PCNA, RIOX2, PSMD14, COX6B1, ENO1, YTHDC2, AGK, SLC25A22, NAPA, UCHL3, H2BC9, TJP1, MKRN2, ZC3H14, APEX1, LONP1, HADHB, DHX36, DDX39B, HELZ, EIF5A, MRPL22, PSME1, DIS3, GOLGA3, LZTS2, KRT80, HSP90B1, STRBP, PUM2, MPI, PSMA5, MAP2K2, MAD2L1, AP3D1, KPNA1, QNG1, MCM4, RBM15, BAG2, HRNR, C1orf35, NOLC1, JUP, SORD, NUCKS1, SREK1, RPS12, BPNT1, CCNY, MSH6, TRIP13, SERBP1, DNAJB2, PSMA6, H3C13, PSMB4, GAR1, RAP1A, GLO1, CASP14, PGD, G3BP1, TOMM20, DNAJC9, WDR6, KRR1, DCP2, TNPO1, COPS6, FAU, SRSF5, CSNK1E, RPTOR, MCM3, MRPS22, TUFM, CNOT3, CTNNA1, PHF8, CENPV, HMGA2, PLRG1, HADH, KHDRBS1, C12orf43, TOMM70, IGF2BP2, RBM12B, CEP68, PDIA6, MRM3, EBNA1BP2, IFFO2, MRPS17, SNRNP200, KPNA3, EIF4A3, DDX17, CCT7, DARS2, PSMC4, MRPL46, NCBP1, RBMS1, ZIC2, MAGT1, BSG, DOT1L, GAPDH, RCN2, YTHDF2, ARF5, KPNB1, RBM4B, PDCD11, H3-7, SOD1, SDHB, SLC25A10, ZIC3, HSPA9, HMGN2, EIF4G3, HMGB3, RPL37, DHFR, HSPA8, POP7, POP1, APOBEC3F, POF1B, SMN1, SMU1, PPIF, TUBA1C, SHMT2, PSMD12, PWP2, CSNK1A1, NVL, CNOT8, UQCRC1, FNBP4, SF3B4, KRT10, PTCD3, EHD3, CCT2, PNN, DDX52, ERLIN1, HNRNPR, CSTA, PPA1, ARPC2, SNCA, PUM1, PPP1R10, FKBP4, PDHB, ATP1A1, PSMD3, RPS28, AIP, IPO4, UBE2D2, TLN1, STUB1, WDR12, RRAS2, AGO3, BCCIP, LACTB, TAF6L, MYH9, H2AZ1, U2AF2, SIPA1L1, AAMP, SRSF2, PRDX6, NEFL, G6PD, NACA, DDX55, CSNK1G3, FTSJ3, BAZ1B, TNRC6B, DLG1, SPRR2D, DNAJC8, HLTF, FXR2, SPTBN2, FARP1, SRSF8, PYCR2, RPL36A, KLC1, NAA15, SRSF1, RC3H2, HNRNPUL1, NAXE, PPP1CA, SLC25A4, TOMM5, CDK5RAP2, RPS20, GPATCH4, PSME3, UFM1, PSMC5, NAT10, ATP6V0A1, KRT4, ACOT7, RAP1B, HECA, ZFP36L2, STMN1, COL5A1, UBAP2L, COPB1, KRT73, CTPS1, KRT14, SRSF9, PTBP3, DNAJC10, DHX29, CLPP, KRT9, CPNE4, CHD4, TUBB, SYT1, SFPQ, SRP54, RAD50, MYBBP1A, ZNF485, ANXA7, MEX3D, GMPS, RRS1, ATP6V1A, S100A9, RAB6B, SMG7, SLC25A11, NTHL1, TARS1, BOLA2B, SMG6, USP5, VIRMA, TADA1, PSMD11, ZBTB34, DSG2, MTPN, SMC3, THOC2, POLR2B, PRKACB, RBFOX2, PEF1, GIGYF2, GPATCH8, HSPA6, ANP32A, MFAP1, ZNF346, ATP1A2, ESD, NOL12, H2BC15, EDC4, LTF, LRPPRC, NAP1L4, NUMB, TOP2A, CLASP1, DHX57, GDI2, NPEPPS, TTLL12, UBA6, SYN1, ZNF845, FLG, RBM42, POLR2A, CDK2, CALM1, FARSA, CLK2, CREM, TFCP2, TPM4, YJEFN3, HCFC1, NOP14, NUP155, FYTTD1, VDAC3, CNOT12, HNRNPAB, RPS10, BLMH, RPL21, LSM3, TIMCC, NOC2L, COPA, RPS16, NSF, MTDH, APOBEC3D, NUDC, SPOP, DSP, PSMA2, RPL31, MRPL3, ALKBH5, AIMP2, U2AF1, ITGA4, STIP1, LAMTOR2, WDR46, KARS1, IDH2, MTA1, CNN2, DNPH1, OTUD4, STK4, LSM11, DSC3, IMMT, SUCLA2, GNAS, API5, EEF1E1, CDC5L, PSMD4, MYCBP2, NCBP3, LIG3, ALYREF, PTGES3, PRKRA, CMPK1, GLUD1, SYN2, SRI, CPNE6, PLEKHA5, FAM91A1, SYNCRIP, MYH14, ALDH9A1, NOP16, CAPZA2, DDX46, HK1, USP14, S100A13, OBI1, ZNF326, KIF4B, EXOSC3, PPIG, GTF2I, HSPA4, KIF7, YWHAH, EEF1A1, SNX6, ELP1, ZCCHC14, RSBN1L, EDC3, RCC2, DAP3, ERO1A, COTL1, ZC3H8, LSM8, ZIC5, CDK1, MFGE8, HMGA1, CHERP, IBTK, VAPB, HP1BP3, RPL12, SRP9, ERI1, ATP5F1A, CAPZA1, DNAJA2, CAMK2A, ARL6IP4, EFCAB14, GDI1, SDCBP, WARS1, GNB2, PSMC3, RPL18A, XPO5, MCM5, MAPRE1, GLRX3, RPS18, CAPN1, NSA2, ARPC3, CFAP20, TRA2B, IPO7, MDH2, DDX49, KHSRP, RPA1, HNRNPA0, ATP6V0D1, CNBP, XRN2, RNPEP, HMGB1, PRKCA, XRCC1, FHL2, PTDSS1, NELFE, PDIA3, LSM14B, PSPH, CTNND1, SET, MYCBP, IGF2BP1, LSM7, GNL3, LIN7C, NOM1, ZNF638, RPL10, ZNF768, AKAP8, CS, NKAP, SDHA, ATIC, OTUB1, SLC25A5, RUVBL1, STAU2, COX7C, PHLDB2, CNN3, H3C12, TAF9, MBNL1, CPNE5, DAZAP1, RPA3, PGAM1, KAT2B, ASNS, NUDT5, ZC3H4, ARPC4, ATP5IF1, GGCT, PDIA4, PURB, IARS1, SMCHD1, PRMT5, ASPH, TP53, HGS, GSTM3, CBX1, NUDCD1, MAGEB2, TPM3, RBBP6, MEX3A, COPB2, MRPS26, TNRC6A, DDX41, MAP1B, DGCR8, SNRPD3, TUBB4B, H2AZ2, H1-4, SEH1L, C8orf33, ILF2, PTMA, EFR3A, UTP18, IGF2BP3, H2AC21, CRMP1, ASS1, KRT31, PFKM, RARS1, MYL12A, USP7, RBMX, EIF4G2, PPA2, PYCR1, MAP4K4, PSAT1, H2AC17, LEMD2, DCXR, RRM1, KHDRBS3, RPL4, DNAJB8, MRPL11, FARP2, MYL9, PRPF8, SF3A1, NUMBL, SUPT20H, CPVL, SLC25A1, EXOSC9, CPNE3, EIF2S1, ATF1, PTBP2, EIF3E, JPT1, RAP2C, ALDH1B1, GNL3L, SUGP2, WTAP, DYNLRB1, SLC25A3, EIF3B, NAP1L1, SART1, RPL8, DNAJB6, MCCC2, CRKL, FH, MYH10, RPL23A, LRRC40, CASC3, EMG1, CNP, SRSF6, RBM34, ERC1, MAGED1, COPS2, CELF1, SEC16A, NTPCR, PRPSAP2

Column: NIHMS967174-supplement-10.xlsx-Sheet1-ens_gene; NIHMS967174-supplement-10.xlsx-Sheet1-ext_gene
Caption: Kallisto19 and corresponding downregulation of at least one protein coding isoform (beta < −1) (**Supplementary Table 7**)
Genes (17): PTK7, NASP, TMEM50B, ZNF326, PSPC1, EPS15L1, BZW2, SRSF2, RABGAP1L, RANBP1, SRSF7, HNRNPDL, SF1, TAF15, MIEF1, ATOSA, HNRNPH1
